Paper: PMC12285139
Source: Rummagene, which extracts columns of genes from supplementary tables. Genes are given as human symbols even where the study used another organism, and not in the table's order.

Column: 13148_2025_Article_1935.nxml-Table_1-Gene
Genes (5): ACSL4, GAPDH, GPX4, PRMT1, SLC7A11
